Paper: PMC10313917
Source: Rummagene, which extracts columns of genes from supplementary tables. Genes are given as human symbols even where the study used another organism, and not in the table's order.

Column: mmc2.xlsx-Table_S1c-Unnamed_1
Caption: mean of nine tumor samples per patient (range 4–15) were collected from primary surgery (**Table S1**)  Table S1. Tables of sample locations with associated copy-number data, copy-number signatures, mutations, IC50 concentrations, and homologous recombination survival, related to Figures 2, 3, 4, and 5
Genes (17): BARD1, BRAF, BRCA1, BRCA2, BRIP1, CDK12, CTNNB1, EGFR, FANCM, NF1, PALB2, PTEN, RAD51B, RAD51C, RAD51D, RB1, TP53

Column: mmc2.xlsx-Table_S1c-Unnamed_2
Genes (18): BARD1, BRAF, BRCA1, BRCA2, BRIP1, CDK12, CTNNB1, EGFR, FANCM, NF1, PALB2, PIK3CA, PTEN, RAD51B, RAD51C, RAD51D, RB1, TP53

Column: mmc2.xlsx-Table_S1g-Unnamed_9; mmc2.xlsx-Table_S1g-Unnamed_10
Genes (8): BARD1, BRAF, CTNNB1, NF1, PIK3CA, PTEN, RB1, TP53
